Paper: PMC9288460
Gene lists read by software from the paper's tables and supplementary files (Rummagene). Names were converted to human gene symbols, whatever the organism studied; row order is not kept.

Column: 41467_2022_31829_MOESM3_ESM.xlsx-Figure_1h-Relative_expression_of_β_cell_maturation_related_markers
Genes (5): VAMP2, PDX1, INS, SYT13, MAFA

Column: 41467_2022_31829_MOESM3_ESM.xlsx-Figure_5a-Relative_expression
Genes (6): ATF6, HSPA5, ATF4, ERN1, EIF2AK3, XBP1

Column: 41467_2022_31829_MOESM3_ESM.xlsx-Supplemetary_Figure_10a-Relative_expression
Genes (5): EIF2AK3, ATF6, XBP1, HSPA5, ATF4

Column: 41467_2022_31829_MOESM3_ESM.xlsx-Supplemetary_Figure_11a-Unnamed_1
Genes (7): ATF6, EIF2AK3, SLC30A8, DDIT3, XBP1, HSPA5, ATF4

Column: 41467_2022_31829_MOESM3_ESM.xlsx-Supplemetary_Figure_11b-Unnamed_1
Genes (6): XBP1, ATF6, DDIT3, HSPA5, EIF2AK3, ATF4
